Paper: PMC3535074
Source: Rummagene, which extracts columns of genes from supplementary tables. Genes are given as human symbols even where the study used another organism, and not in the table's order.

Column: ctg201221a.nxml--Assay; ctg201221x2.pdf-0-Unnamed_0
Caption: shown to outperform the previously identified DNA methylation markers. These results are summarized in **Table 2**  Promoter methylation frequencies of selected target genesITGA4NTRK2OSMRSEPT9TUBG2VIM
Genes (6): ITGA4, NTRK2, OSMR, SEPTIN9, TUBG2, VIM
